Source: Rummagene, which extracts columns of genes from supplementary tables. Genes are given as human symbols even where the study used another organism, and not in the table's order.

Genes (698): GALNS, RABGAP1L, RIMBP2, NLRP12, ALPK3, SPRY2, GABRD, MUCL3, TAGLN2, PDGFA, ANGPT4, MC1R, TMC5, VASH1, DDIT4, NFIA, RGPD1, FAM20A, PCSK9, GRIN2D, NR1I2, NPIPA2, TNFRSF10C, A2M, NRIP1, CASD1, LTF, RSPO4, PSD, SLC22A31, STARD4, TWIST1, KCNAB2, RWDD2B, ARHGAP22, PEG3, CDH15, SHANK1, ZEB2, YIPF4, PALM3, PTPRM, RHOBTB3, HTR1A, SEC14L4, NENF, RGL3, EPHB3, TRIM4, ZNF300, SPIRE1, PRXL2B, EPB41L4A, INPP5J, ITGA11, FBXO41, GJB5, TEX15, SACK1E, MSMO1, BMP5, DSEL, DHRS3, TRIM14, ZNF516, ERFE, C5orf58, CRABP2, TUBA4A, RYR1, DPEP3, SFRP5, GLP1R, GJA3, ESYT2, ROBO2, EPS8, EPHA7, DCLK3, INSYN1, PYGM, GCNT4, DRC4, NAALADL1, KCNJ9, COQ8A, PRDM16, ACTL6B, DLL1, ZNF350, B3GNT5, CD79B, RGS5, TTN, KARS1, TNNC1, RIPK4, LCK, FAM171B, LGALS3BP, CD177, VWA5B1, CDH11, RIPOR2, TMEM151B, NHERF1, PAPLN, C16orf89, FRMD1, ST8SIA3, RASD2, USH1G, NUDT7, DIO3, CALHM2, NIPAL1, ADAMTS15, TP73, FAM78B, CRYAB, CYBA, DBNDD1, KRT19, RNF19A, MYO7A, SEMA3G, IGSF9, MUC16, CCK, RAI1, SETD7, ENC1, CREBRF, ADGRE5, CYTL1, TYW3, P2RX5, PNPO, MYL3, TRIB3, PLD5, PCDHA6, FABP3, MAST1, TTC3, HSD17B11, ZNF493, EVPL, IQSEC3, DRD4, STEAP3, KLHDC7A, KCNN4, HYAL4, MEGF9, MGST3, SYTL1, TOR4A, MFAP3L, CD7, THEM4, DOC2A, ANKRD35, TMT1B, HTR3A, ACAP1, MRPL24, LMOD1, AGPAT3, CCKBR, TMED7, SLC30A3, LOC400499, TRIM54, TCEA1, LRRC4B, SEPTIN5, CCDC9B, CNPY1, ZNF626, MDGA2, ZNF699, TULP1, ANO1, TNRC18, CCL26, NEFH, STOML1, PYGO1, TRPM6, POU2F3, SOBP, SERPINF2, HSH2D, PLA2G2A, CDC42EP4, C1QL3, IER5L, SCN1A, ZNF253, MS4A15, ZNF713, SLC15A4, TNS4, SCRG1, SNAI3, POMZP3, ARL11, PIK3R1, NFATC1, CALB2, HAPLN1, APOBEC3G, GREM1, LRRC2, ZDBF2, STUM, TOGARAM2, GFY, HLA-DRA, C7orf57, ASXL3, GSTT2, ADAMTSL4, OR7D2, ANKRD24, IGSF10, ATP2C2, CAMK2D, NOTCH4, DLGAP3, SAMTOR, BCAN, DES, CSMD2, MAML2, MOV10L1, HRC, IFITM2, INPP4B, CCDC141, CUZD1, DUSP23, ZNF780A, HEY2, CD58, CADM2, CFAP95, TNNT2, CHGB, TNFRSF11B, ZBTB16, ALG10B, IL17RE, GBX2, CRYZ, CYP4X1, DLX5, SH3BGRL3, TMEM163, RAB42, CHRNB2, SGPP1, ZNF420, USH1C, MYO1F, LAYN, TUBB4A, MLPH, PHLDB3, IRX4, ZFHX4, DNAH2, TDRD5, MYH2, EFNB2, TSGA10IP, VIL1, RPS6KA2, SEMA3C, S100A11, TRIM46, MYRFL, SMTNL2, AMBP, C22orf15, CNGA1, ALOX15, HINT3, RASGRP2, ZBTB10, THPO, OR52A1, PITX2, SNAI2, DYDC2, PIPOX, ZNF732, SPIRE2, TINAGL1, NANOGP8, KREMEN2, NEK9, S100A1, GRK5, KCP, ENPP2, SOX9, SPATC1L, ATP8A2, TSACC, ZNF717, PCDHGC4, GJC3, TMEM121, RAMP2, SUSD4, WFIKKN1, C1orf21, CHMP2A, KCNC1, AHNAK2, PKP3, HRK, CLMB, UAP1L1, KRTCAP2, PDLIM2, ADAMTS4, DOCK2, B3GNT7, NRP1, RUNDC3A, CLU, ADGRL4, RBM20, KIRREL2, FAT3, SLC35D1, PLA2G4A, CA7, HYDIN, NRROS, ZNF560, IFIT1, RHOB, TRIB2, SLC12A8, PLD6, VIPR1, CNFN, AIPL1, BCL2, CBLC, FLVCR1, PRSS21, NOVA2, ACOXL, RYR2, CRYBB1, ETV3L, GPATCH4, HSD11B2, EEF1A2, CELF3, GIPC3, ANXA9, ARHGAP28, IZUMO2, SIT1, ZNF132, GDF7, AMIGO2, SLC5A2, ANKRD65, MME, ASTN1, CCDC80, GSTM1, PCDHB8, EPHA8, NFASC, ZNF506, PKIB, PSTPIP1, FOXO3, ATP1B2, KIF17, F7, MPV17L, AIRE, CAVIN3, DRC11, PDE10A, PCDHAC1, CPNE7, OTUD1, CA12, APOBEC3F, PPP1R17, ZNF568, OLFM1, ZNF578, SSTR2, NPIPB15, MLKL, PARVG, SMN2, PTPRT, ATAD3C, MCTS2, INSIG1, RAB13, LUM, APRT, CNTN2, FBXO25, ZNF662, LCN2, PMP22, CYP26C1, JAKMIP1, ARHGAP31, ACTA1, PHYHD1, COL16A1, SERPINF1, SYT3, LPL, QPCT, ESRRG, CHCHD2, COL13A1, ZNF737, DLC1, SLIT2, CNGA4, TRIM6, RAC2, C19orf33, ST8SIA4, ZNF726, SEMA6D, HSPA2, PSMG3, EDEM1, METTL27, DKK2, ACP5, SLC4A7, CADM3, GLT1D1, PIK3R5, PTN, PRPH2, SLC5A12, ANO9, PCDHGA10, MATN3, CEP85L, SH2D4A, MATN4, SLC45A3, PMF1, PLEKHG4B, APOBEC3C, SULT1A1, BTNL9, CNOT6L, EDIL3, GSDMD, PARP11, ZDHHC11, NPY5R, BAIAP2L2, ZNF469, LARGE2, COL5A2, LAD1, DPP6, ZNF681, RNF152, CHGA, RBFOX3, CCDC125, TAC3, PCOLCE, PCDHB11, OPTC, HSPB1, CNTN6, TEDC1, C1R, SPTBN5, INPP5F, RASIP1, C1orf56, EYA1, TSTD1, TTLL6, LGR6, NPAS3, TMEM82, MRGPRF, TPSD1, UNC5A, CDA, PRTG, ADGRB3, C1orf210, SHISA4, ABCC8, FZD10, HLA-DRB1, KLF5, OLIG3, RHOJ, LAMA4, PDCD1, LAMC3, COL22A1, PAX5, CTCFL, TMCO4, CYP4F22, ECHDC3, MYOZ3, TNFRSF18, HYAL1, CFTR, TSHZ1, FGD3, NAXE, MMP16, MEF2C, C1orf94, ZNF770, TTC22, CEACAM21, CCDC181, CHST13, ZFP3, PPP3CC, PTPRN2, LCN9, RBPJL, ART3, DLX6, ANGPT2, AVPR1A, SH2D2A, ZNF501, C1orf116, FAM50B, UPK3B, POU3F2, ONECUT1, LAMC2, TBC1D23, KLHDC8A, KLK5, RAB31, SARDH, ZNF805, SCOC, SELENBP1, PDE6G, TRPC6, TMEM151A, SMPD1, APOLD1, MECOM, UTS2, ZNF502, CPED1, PTPRB, KLK6, ZNF385B, KDR, TMEM132C, NLRP7, MAN1A1, GGT1, CIMAP3, TMEM132D, SNCG, KLK1, VEPH1, WLS, ABI3, ZNF385A, FAM167B, PLCB2, NTRK2, TMEM200B, OTX2, FLG, SMIM43, ARRDC3, SLC16A14, DOK6, NPL, EIF4E1B, TLR4, MYBPC2, GRID2, S100A16, C19orf84, SYCE1L, TCERG1L, LAMP3, PXDC1, BOC, SPIB, SLC44A4, PCDHGB6, MAP4K1, MXD1, CLDN19, MN1, UBE2T, TP53I11, RTBDN, PDE2A, SLC47A1, PABPC3, VAT1L, LYPD3, PF4, OAS3, AGAP4, DCHS1, AJAP1, TBX2, ESPNL, PKLR, TFR2, NFE2, PNMA2, AFF3, DUSP2, POU2F2, B3GNT9, ITIH5, NPIPA5, PCDH8, PDE4C, ANKRD18A, CARMIL2, CAPN11, NQO2, ASB2, STYXL2, TTC34, CEBPZOS, BATF3, HS3ST3B1, AHSP, SCGB3A2, ITGAV, CTSF, DPM3, RASGRP4, RCN3, GBGT1, ZNF558, CDK10, FN1, PGAP1, KLF12, FZD1, LRRC4, AHNAK, FBN2, MYOM2, DNAJA4, TNFSF13, MTARC1, MAN2A2, NNAT, LYPD6, TSPYL5, PKP1, PTAFR, CREB3L4, CD74, CCNP, SYNE4, ZNF16, CR2, GSTT2B, KEL, SLC30A8, SLC52A3, PCDHA3, TNNC2, YBX2, RAB20
Column: pgen.1011608.s019.xlsx-S1_Appendix-Geneid_no_version

Genes (716): P2RX5, SFRP5, TMEM151A, CSMD2, APOBEC3C, SYT3, CHMP2A, SPON1, MUC16, PKIB, C7orf57, CDH15, RHOJ, APOLD1, MAP4K1, PCSK9, ETV3L, C1QL3, GSTM1, TTLL6, NIPAL1, NNAT, RNF152, ABI3, GALNS, EVPL, TRPC6, PSTPIP1, SPIRE1, ASTN1, PDLIM2, HINT3, ESRRG, HRC, SHISA4, NPIPA5, NR1I2, ZNF493, AMBP, TNFRSF10C, TBC1D23, DSEL, TP53I11, AGPAT3, LYPD3, SLC12A8, CDK10, UNC5A, MRPL24, ASXL3, NAXE, CAVIN3, RAMP2, UBE2T, SMPD1, NPL, MYO1F, RASGRP2, PRTG, CFAP95, CYP4X1, NRROS, INSYN1, KIRREL2, SH2D2A, CNTN2, OR7D2, IGSF9, CIMAP3, FAM78B, CD74, FBN2, PCDHGB6, FLG, AGAP4, PRPH2, TMCO4, S100A16, KCNJ9, KEL, TMEM151B, CELF3, APOBEC3F, CAMK2D, GCNT4, UTS2, NENF, SMN2, KIF17, MYO7A, RAB42, NANOGP8, EPB41L4A, ESPNL, CCDC125, MRPS21, TRIM4, HSPA2, SOX9, PIPOX, RYR2, BATF3, INPP5J, TMEM121, IGSF10, ZNF662, KCNAB2, IFIT1, SCRG1, ZNF726, CBLC, TULP1, B3GNT5, CR2, KLHDC8A, FAM171B, HYAL4, TNFSF13, CCDC9B, CNGA4, GRID2, SNAI2, COL16A1, THPO, TUBA4A, RCN3, PLCB2, PCDHAC1, OTUD1, SYTL1, GFY, GJB5, LARGE2, FGD3, ENC1, RPS6KA2, GDF7, GSTT2, S100A1, PCDH8, TRIM54, PRSS21, C19orf84, UAP1L1, PPP1R17, ZNF420, CYP4F22, OR52A1, MFAP3L, NTRK2, PAX5, FAT3, LYPD6, PHYHD1, AIPL1, PDE2A, MATN3, PTPRM, FRMD1, CD58, CCKBR, MN1, DRC11, CD79B, TNS4, GABRD, AMIGO2, KCNN4, TRPM6, ANKRD35, ROBO2, ENPP2, TUBB4A, KLK6, RUNDC3A, TMEM82, SEMA3G, MT-CYB, DES, VASH1, CHRNB2, RAI1, MT-ND5, MRGPRF, LGR6, ZNF568, NRIP1, TMEM132D, PCOLCE, CYTL1, SLC4A7, PRSS50, TTN, SLC30A8, RPSA2, OPTC, ANKRD65, C1orf210, BAIAP2L2, METTL27, LRRC4B, ESYT2, MXD1, YIPF4, LGALS3BP, CA7, PF4, MAN2A2, TNFRSF11B, PTPRN2, C1orf56, SOBP, ZNF699, DLX5, RAC2, HSPB1, KRT19, SPATC1L, SGPP1, NOVA2, MMP16, TSACC, TLR4, INPP5F, CASD1, CTCFL, TSGA10IP, SNAI3, PDCD1, SETD7, INSIG1, GIPC3, CRYBB1, RBFOX3, A2M, AFF3, PLD5, THEM4, EPHA7, APOBEC3G, GLT1D1, SCN1A, EEF1A2, PRXL2B, ARHGAP31, VAT1L, PXDC1, RIPOR2, CALHM2, WLS, RAB20, POU2F2, MATN4, TOGARAM2, ZNF506, VIPR1, CUZD1, ALG10B, RBM20, VIL1, ZNF626, CCL26, AHNAK, FN1, GSTT1, FABP3, TYW3, CNFN, DIO3, PABPC3, HRK, ST8SIA4, CCNP, HTR3A, TTC3, CD177, PIK3R1, NPAS3, MT-ND2, PTPRT, ALOX15, PLA2G4A, KCP, TAC3, CCDC181, MT-ND1, DPEP3, ATP1B2, AHSP, APRT, COL5A2, TTC22, CADM2, CCDC80, AJAP1, ZNF780A, BMP5, ACTL6B, LMOD1, MDGA2, ZNF578, HSD11B2, PSD, TCERG1L, TSTD1, CCK, NLRP7, KARS1, PYGO1, TFR2, ZNF300, ACTA1, RASD2, STARD4, LRRC4, TMT1B, MLPH, SERPINF1, COQ8A, RIPK4, TRIM6, RIMBP2, TUBB8, MEF2C, ONECUT1, SNCG, ADAMTS15, SHANK1, SLC30A3, ACAP1, ART3, RGS5, ZNF558, NPIPA2, NBPF15, CTSF, PNMA2, ANGPT4, SH2D4A, TNNC1, KRTCAP2, POMZP3, PCDHGA10, EDEM1, SPIB, TAGLN2, ZNF253, JAKMIP1, PKLR, ANXA9, TNRC18, ADAMTSL4, KLF12, TP73, CFTR, CLU, CD7, PCDHGC4, LAMP3, DDIT4, MT-ND6, FAM167B, RABGAP1L, SEMA3C, CALB2, DUSP2, ITGA11, B3GNT9, SULT1A1, SLC16A14, ATP2C2, FAM50B, GGT1, DNAJA4, AVPR1A, NLRP12, CRYZ, SSTR3, SACK1E, B3GNT7, CHGA, WFIKKN1, CEBPZOS, ZNF385A, SEC14L4, EPHA8, SUSD4, CDC42EP4, DYDC2, SAMTOR, SELENBP1, ZNF805, CAPN11, HS3ST3B1, IL17RE, NEFH, LUM, C1orf21, DLX6, ARRDC3, PLEKHG4B, VWA5B1, PDE10A, TBX2, AHNAK2, MT-ATP8, LRRC2, SLC47A1, TPSD1, MYOZ3, ABCC8, PCDHB8, MAML2, RAB13, YBX2, KREMEN2, RYR1, ERFE, RNF19A, MYOM2, COL13A1, ZDHHC11, FZD10, STUM, TMED7, IQSEC3, CREB3L4, CLDN19, CEACAM21, INPP4B, MGST3, TMEM132C, POU3F2, PDE4C, OTX2, ZNF560, TNNC2, HLA-DRA, BTNL9, SLC35D1, PKP1, ADAMTS4, FZD1, TMEM200B, ALPK3, TRIB2, GREM1, SLC22A31, CRYAB, CPNE7, ANO1, ANKRD18A, PRDM16, DOC2A, PTN, MYBPC2, MS4A15, PITX2, ECHDC3, C1R, ARHGAP22, ZNF502, CHGB, SLIT2, PTPRB, NBPF14, DCHS1, SLC15A4, SPRY2, SMIM43, TEX15, NQO2, TRIM14, C1orf116, NUDT7, TNFRSF18, ZNF501, ITGAV, SLC5A2, PYGM, GJC3, UPK3B, EDIL3, NFIA, TCEA1, NRP1, NEK9, KLF5, GSDMD, SLC44A4, GRIN2D, CNGA1, ZNF713, ZBTB10, CLMB, PEG3, FBXO25, EFNB2, CADM3, EYA1, MT-ATP6, DRD4, LAMA4, PHLDB3, ATP8A2, FCGBP, STOML1, TNNT2, CYP26C1, LAMC3, HSH2D, EIF4E1B, DLGAP3, PSMG3, CHCHD2, DKK2, TWIST1, FLVCR1, LCK, ZDBF2, PCDHB11, SYNE4, NFE2, PTAFR, C1orf94, NHERF1, ACP5, RTBDN, MAST1, RHOBTB3, MOV10L1, MEGF9, ANGPT2, OLFM1, IFITM2, CEP85L, PALM3, PARVG, MAN1A1, ZNF737, VEPH1, MSMO1, SMTNL2, DLL1, SERPINF2, RASSF5, OAS3, MME, HYAL1, AIRE, GLP1R, ATAD3C, STEAP3, USH1G, IRX4, CRABP2, MC1R, ASB2, COL22A1, GJA3, RASGRP4, DCLK3, ZNF16, PMF1, PIK3R5, USH1C, IER5L, BOC, ZNF732, PCDHA6, SARDH, CYBA, DPM3, HAPLN1, EPHB3, EPS8, ZNF681, OLIG3, TMEM163, ANKRD24, DRC4, HYDIN, IZUMO2, ADGRB3, SH3BGRL3, PMP22, PCDHA3, C19orf33, SCGB3A2, C22orf15, TMC5, DOCK2, FOXO3, MPV17L, ADGRL4, TDRD5, NFATC1, ZFP3, SPIRE2, NAALADL1, SLC45A3, SIT1, PLD6, DBNDD1, ZFHX4, CA12, KCNC1, ZNF770, DNAH2, LAD1, IKBKE, CHST13, BCAN, FBXO41, DHRS3, MUCL3, ZBTB16, KLK5, CARMIL2, GBX2, MYH2, CCDC141, SEMA6D, RHOB, LPL, LAMC2, ZNF229, ARHGAP28, ZNF350, SLC5A12, CNPY1, TSPYL5, DPP6, QPCT, NFASC, SPTBN5, RAB31, CDA, LCN2, ACOXL, DUSP23, TYW1B, RSPO4, PAPLN, RGPD1, ZNF516, ITIH5, ZEB2, MYRFL, PDE6G, C5orf58, KLHDC7A, S100A11, C16orf89, GBGT1, POU2F3, ZNF469, LCN9, C2orf81, PGAP1, PPP3CC, TRIM46, KLK1, ZNF132, CPED1, SLC52A3, HEY2, CREBRF, ST8SIA3, NPIPB15, ANO9, LAYN, KDR, GPATCH4, TEDC1, F7, PNPO, PLA2G2A, PKP3, RASIP1, SYCE1L, MLKL, CNTN6, HSD17B11, FAM20A, HTR1A, PARP11, TRIB3, MT-CO2, TOR4A, LTF, ARL11, MYL3, NOTCH4, CDH11, RWDD2B, NPY5R, PDGFA, CNOT6L, TTC34, TSHZ1, SCOC, NPIPB3, RBPJL, GRK5, BCL2, DLC1, TINAGL1, RGL3, HLA-DRB1, ZNF385B, SSTR2, ZNF717, DOK6, MECOM, GSTT2B
Column: pgen.1011608.s019.xlsx-S1_Appendix-external_gene_name

Genes (326): LAMB2, LPAR6, TEKT2, RAD51C, POMZP3, DBNDD1, TMEM88, PDGFRA, TMEM132E, COL22A1, LRRC17, ZNF560, SELENOM, H2AC6, PAX5, SYT3, NEK5, TRIM46, GPR17, PRDM12, KIRREL1, SLC1A5, APLP1, ADA2, ORAI3, LIN28A, ODAD4, RSPO4, GPR160, SOX8, AGAP4, SYCE1L, NETO1, VIT, DLG4, DNAI3, ZP3, TYW3, MICA, DNALI1, GPA33, ADAMTS4, CDH15, ADAMTSL1, SLIT2, ST8SIA3, RSPH1, PCDHA10, SLC7A2, CMIP, TDRKH, MGST3, PRXL2B, NACAD, DNAH5, ZNF300, ZNF540, MORN3, WNT1, HLA-C, BARHL2, TRHDE, PKDCC, NEU4, RASSF3, MARCHF10, SP6, ZNF681, DNAAF1, LIN28B, LARGE2, HAPLN1, CNGA4, CNTN2, KLHL36, GLT8D2, CDH18, PILRB, MTHFD2, CIMAP3, PRR36, FEZ1, YBX2, OLFM2, CHCHD2, DNAH7, CPLX1, DRC4, LGALS1, ANXA2R, ENKUR, MINDY1, PBXIP1, ZNF726, CTF1, F11R, BARX1, PRRT4, TAGLN2, CUZD1, HSPB1, SHISA4, ACACB, MICB, MCTS2, KCTD11, POLR1F, SLC7A4, UBE2T, GAL3ST1, UTP15, FER1L5, CLDN3, ACAP1, CELF5, PCNX2, APOE, BMP6, FOXJ1, CHRNB1, ATP1B2, LOXL2, SLC67A1, MYCN, CLMP, SLC5A12, NT5DC3, CORO2A, HAS2, ANKRD45, SCN3A, ZBTB4, TBC1D4, ARL8A, C16orf46, SEMA3B, PALM3, CFAP53, S1PR3, RGPD1, PDE4DIP, CABCOCO1, LMNA, CCDC125, KDM5B, LGALS3BP, EDNRA, FBXO15, IRX2, NDRG1, COBLL1, MEF2D, CFAP46, IRX1, SPON2, IQCH, ODAD1, ZNF502, NOMO3, RELL1, ARMC3, DGKB, AJAP1, KITLG, RPP25, LINGO2, OR7D2, KLHDC9, ZNF596, NPIPB15, FREM2, DUSP10, ZNF467, SPARC, F7, ABCE1, PCDHGC3, CLEC18A, CFAP251, ITGA3, ARNT, ZBTB7B, IFIT1, H2BC21, EFNA3, ADCY5, SPINK5, CYBA, B3GNT9, CX3CL1, NCAN, TMEM132C, LRRC43, GREB1L, SLC18A3, ZIM2, JUP, LIMS2, SELENBP1, LRRN2, ZNF501, DRC1, SYT11, ZNF506, TEKT1, ABCC8, PPL, AMH, ITPKB, FLG, PKIB, ZNF469, HLA-DOA, BAIAP3, SLC7A11, COL9A3, TJP3, CFAP43, VTN, SEMA4A, MYCBPAP, INPP5F, ALPK3, MAP1LC3A, UBAP1L, DDR1, GSTM1, PFKFB2, LPAR3, CFAP126, CDK10, CLUL1, PHYH, MUC1, ZNF732, LCN9, CATSPERG, NNAT, FAM50B, MTHFD1L, TMEM163, SYT1, GNPNAT1, GFOD1, PEG3, CLIP3, TMCC2, IFITM3, CRYZ, CREB3L4, CCDC181, DGKE, NTNG2, ZNF215, CHL1, DRC7, LRRC74B, NTN1, ZMYND12, SLIT3, DPYD, PCDHGA10, CHMP2A, CBS, WFIKKN1, DPP6, PAX8, TCERG1L, GLMP, FAT4, TOGARAM2, TFPI, ADGRG1, ZNF253, SMN2, PDGFD, CALHM2, FAM81B, NOVA2, C1orf56, ADAMTS20, BCAN, CD52, CFAP45, VANGL2, ABCG2, GRIA2, PAQR8, TMT1A, PACRG, HSPE1, LCTL, AK7, ADGRD1, EN2, SPAG6, CA14, LRRN1, CXCL12, GAS7, RUSC1, DLX3, CDC7, WSCD2, ZNF558, FPGT, VWA3A, THSD7B, IL1RAP, KCNC1, CDYL2, TBX1, CNPY1, MXRA8, KCNJ12, BMP5, SPATA17, NR3C2, ADAT1, WDR72, TTC34, NPIPB2, ZNF662, PTPRN2, CAMK1G, MTMR11
Column: pgen.1011608.s020.xlsx-S2_Appendix-Geneid_no_version

Genes (329): SLIT3, FAM50B, KITLG, NDRG1, CABCOCO1, TAGLN2, ZNF506, ADGRD1, CATSPERG, PDGFD, CA14, ADGRG1, IFIT1, IQCH, ALPK3, NEU4, PRDM12, CLMP, RUSC1, RELL1, CFAP45, H2BC9, ZNF681, PALM3, SLC7A11, SLC67A1, FREM2, PCDHGC3, B3GNT9, TCERG1L, ANKRD45, LPAR3, SCN3A, TMEM132E, CMIP, MTHFD2, SPATA17, TMCC2, RPSA2, TOGARAM2, CTF1, LRRN1, WFIKKN1, TRIM46, GRIA2, VWA3A, TEKT1, FLG, IL1RAP, BAIAP3, F7, SOX8, ZNF560, FEZ1, MXRA8, LOXL2, CNTN2, LINGO2, ACACB, ARMC3, MYCN, KDM5B, TMT1A, CUZD1, ADAMTS20, NETO1, FER1L5, PCNX2, LCN9, CNGA4, DRC4, ABCE1, DGKE, OLFM2, CFAP251, HSPB1, NOMO3, DRC1, ZNF732, NTNG2, MTMR11, THSD7B, AJAP1, ITGA3, CREB3L4, SLC7A2, S1PR3, UBAP1L, EPOP, PKIB, SPINK5, MEF2D, JUP, PRXL2B, LMNA, ZMYND12, PDGFRA, ZP3, MICB, ADAT1, ADAMTS4, COL22A1, TBC1D4, GPR160, ODAD1, DNAH7, TMEM163, MGST3, ARL8A, PAX5, CXCL12, CRYZ, MINDY1, ZNF540, CDH18, UTP15, DPYD, LIN28B, ENKUR, HLA-C, KLHL36, FBXO15, DPP6, NPIPB15, SYT3, EPPK1, GAL3ST1, CCDC181, DBNDD1, ZIM2, NNAT, PHYH, LRRC17, FAT4, APOE, NTN1, CLDN3, IRX2, CELF5, DRC7, PDE4DIP, BCAN, SYT1, ZNF662, IRX1, DNAI3, DNAH5, CLUL1, AGAP4, NCAN, DNAAF1, NACAD, ADA2, ZBTB7B, INPP5F, CDYL2, F11R, TMEM132C, LCTL, LGALS3BP, ZNF215, VTN, LARGE2, SLC7A4, ANXA2R, PACRG, RGPD1, SLC5A12, CHCHD2, GFOD1, WNT1, LGALS1, KCNC1, CHRNB1, LIN28A, EN2, CIMAP3, ACAP1, FPGT, UBE2T, LIMS2, SLC1A5, COL9A3, SYT11, LRRC43, VANGL2, CFAP126, RSPO4, TDRKH, CORO2A, SP6, RSPH1, BMP6, ZNF467, CALHM2, FAM81B, PEG3, CBS, KIRREL1, C1orf56, MYCBPAP, MTHFD1L, MAP1LC3A, PBXIP1, GAS7, HAPLN1, ITPKB, AK7, TFPI, GPA33, H2AC6, CFAP53, SPARC, TTC34, TMEM88, ORAI3, CFAP43, ZNF502, RPP25, PCDHB16, RAD51C, NOVA2, DLX3, CFAP46, ZNF501, TEKT2, FOXJ1, PAQR8, TRHDE, CLIP3, ADCY5, SYCE1L, PCDHA10, NEK5, IFITM3, TJP3, APLP1, NBPF14, KCTD11, CX3CL1, YBX2, SMN2, ZNF253, DNALI1, SHISA4, KCNJ12, C16orf46, CHL1, ODAD4, LPAR6, WSCD2, CCDC125, CDK10, PPL, ZNF300, OR7D2, CHMP2A, PTPRN2, SLC18A3, MUC1, GNPNAT1, ARNT, CLEC18A, GSTM1, WDR72, ST8SIA3, ZNF726, RASSF3, ZNF469, TYW3, GLMP, ZBTB4, MORN3, SELENBP1, GREB1L, LRRN2, GPR17, SLIT2, BARX1, GLT8D2, COBLL1, HAS2, SELENOM, NR3C2, SEMA3B, ZNF596, TBX1, SPAG6, ABCC8, ADAMTSL1, LAMB2, PCDHGA10, EDNRA, CPLX1, SPON2, CD52, CNPY1, PFKFB2, TYW1B, ZNF558, ATP1B2, DDR1, HLA-DOA, MICA, ABCG2, CDH15, NT5DC3, PKDCC, PILRB, POMZP3, EFNA3, PRRT4, DUSP10, HSPE1, VIT, H2BC21, KLHDC9, DLG4, CDC7, POLR1F, DGKB, AMH, CYBA, CAMK1G, GSTT1, SEMA4A, BARHL2, BMP5, PAX8
Column: pgen.1011608.s020.xlsx-S2_Appendix-external_gene_name

Genes (71): SRL, OR7D2, HOXB2, PITX1, GREB1L, WNT1, BARX1, NNAT, SMN2, MMEL1, SOX10, ZNF578, KCNJ5, TMEM132C, CFAP46, NEK9, TDRD7, DPP6, COL22A1, CHRD, FLG, SPATA33, EVX2, ZNF506, TCERG1L, P2RX3, MPHOSPH6, ZNF558, SERF1B, GALNT9, PRXL2B, OPCML, PCDHA6, TBX2, NGFR, NLRP2, KCNJ12, SAMD3, SYNPR, ZNF300, UAP1L1, NPIPB15, TTC34, DDT, ZNF726, KCNK9, PAPPA2, CSRP1, PKIB, LGI4, FAM135B, HOXB3, AGAP4, ANKRD45, AJAP1, BST2, ZNF560, ZNF681, ZNF717, TLX3, IRX4, PEG3, MCTS2, TBX1, GSTM1, ZNF439, NAIP, LGALS8, ZNF662, LCN9, P2RY1
Column: pgen.1011608.s021.xlsx-S3_Appendix-Geneid_no_version

Genes (73): PRXL2B, ZNF726, ZNF439, SYNPR, SPATA33, CSRP1, TDRD7, ZNF662, ZNF560, AGAP4, KCNJ5, GSTT1, ZNF300, KCNJ12, ANKRD45, BARX1, TBX1, P2RX3, P2RY1, MPHOSPH6, KCNK9, TLX3, ZNF681, PAPPA2, BST2, NEK9, CHRD, DPP6, DDT, NGFR, ZNF578, WNT1, HOXB2, AJAP1, ZNF506, SAMD3, GALNT9, COL22A1, NAIP, CFAP46, UAP1L1, FLG, GREB1L, ZNF717, LCN9, PEG3, OR7D2, SRL, TBX2, NNAT, NPIPB15, LGALS8, NLRP2, TCERG1L, PKIB, SOX10, NBPF20, NBPF14, PITX1, SERF1B, IRX4, FAM135B, TMEM132C, TTC34, HOXB3, MMEL1, LGI4, SMN2, EVX2, PCDHA6, GSTM1, OPCML, ZNF558
Column: pgen.1011608.s021.xlsx-S3_Appendix-external_gene_name

Paper: PMC12468740
